Paper: PMC11876950
Gene lists read by software from the paper's tables and supplementary files (Rummagene). Names were converted to human gene symbols, whatever the organism studied; row order is not kept.

Column: bcd-24-0136_supplementary_table_s2_suppst2.xlsx-Sheet1-Gene
Genes (7): ASXL1, DNMT3A, KRAS, SF3B1, SRSF2, TET2, U2AF1

Column: bcd-24-0136_supplementary_table_s4_suppst4.docx-0-Gene
Genes (26): ASXL1, BRAF, CALR, CBL, CSF3R, DNMT3A, ETNK1, EZH2, IDH1, IDH2, JAK2, KIT, KRAS, MPL, MYD88, NOTCH1, NPM1, NRAS, RUNX1, SETBP1, SF3B1, SRSF2, TET2, TP53, U2AF1, WT1
